Source: Rummagene, which extracts columns of genes from supplementary tables. Genes are given as human symbols even where the study used another organism, and not in the table's order.

Genes (9): BAX DNMT3A G6PD GAPDH H2AZ1 IGF2R PLAC8 PTGS2 TP53
Column: pone.0023183.s004.docx-0-Gene
Caption: For full details, see Materials and Methods S1, S2, S3, and **Table S1**  Details of primers used for qRT-PCR. (DOCX)  Click here for additional data file

Paper: PMC3157355
